Paper: PMC13590095
Source: Rummagene, which extracts columns of genes from supplementary tables. Genes are given as human symbols even where the study used another organism, and not in the table's order.

Column: v1.xml-Table_3-Gene
Genes (7): ACTB, B2M, CXCL8, GAPDH, IL10, IL6, TNF
